Paper: PMC11976337
Source: Rummagene, which extracts columns of genes from supplementary tables. Genes are given as human symbols even where the study used another organism, and not in the table's order.

Column: 439_2024_2692_MOESM1_ESM.xlsx-Sheet1-Gene_Symbol; 439_2024_2692_MOESM3_ESM.xlsx-Sheet1-Gene_Symbol
Genes (20): PTEN, BRCA1, TPMT, PABPC1, SNCA, MSH2, ADRB2, SUMO1, CBS, VKORC1, LGALS4, UBE2I, CXCR4, SRC, TPK1, HRAS, MAPK1, TP53, CCR5, CALM1

Column: 439_2024_2692_MOESM4_ESM.xlsx-Sheet1-Unnamed_1
Genes (14): TP53, SUMO1, CALM1, TPK1, ADRB2, PTEN, MSH2, BRCA1, UBE2I, HRAS, SNCA, MAPK1, VKORC1, TPMT
